Paper: PMC12705736
Gene lists read by software from the paper's tables and supplementary files (Rummagene). Names were converted to human gene symbols, whatever the organism studied; row order is not kept.

Column: 41467_2025_66159_MOESM1_ESM.pdf-8-LATF3
Genes (23): EGR2 CCL13 ETS2 DUSP4 CCND1 FGF2 EGR1 GADD45A GCH1 BTG3 CXCL2 HERC6 CCL26 GBP3 GBP1 DDX60 CCL24 HGF DTX3L BMP2 GP9 CXCL8 FFAR2

Column: 41467_2025_66159_MOESM1_ESM.pdf-8-HMGB1
Genes (24): JUNB IER2 IRF1 LIF JAG1 NFIL3 KDM6B IGFBP4 KLRD1 PFKFB3 MMP3 IFI6 MAFF NFE2L2 IL2 PANX1 NRG1 PLAUR MX1 IL12B JUN IL15 IL13 IER3

Column: 41467_2025_66159_MOESM1_ESM.pdf-8-PMEPA1
Genes (25): RTP4 SMAD3 PPP1R15A TUBB2A VEGFC RELB SERPINE1 SPX PNRC1 SCAMP4 SERPINE2 TNFAIP2 PTGES WNT16 TOR3A SERPINB4 PTBP1 SGK1 TUBGCP2 SDC4 SPON2 SOCS3 TSC22D1 STAP1 RNF19B

Column: 41467_2025_66159_MOESM1_ESM.pdf-8-CCL1
Genes (20): EREG MS4A4A TNF CXCL1 IL6 F2RL1 CXCL12 NFKB2 DUSP1 VGF DENND5A RHOB GEM IL7 IL23A NELL2 PHLDA1 CSF2RB IGF1 PTGER4

Column: 41467_2025_66159_MOESM1_ESM.pdf-8-IFIT3_IRF7
Genes (16): OASL XAF1 STAT1 USP18 NELL2 PARP14 UBE2L6 LGALS3BP RNF213 PARP12 RTP4 PARP9 OAS1 SP100 SAMD9L ISG15

Column: 41467_2025_66159_MOESM1_ESM.pdf-8-IFIT3IRF7
Genes (15): ISG15 NELL2 PARP14 RTP4 USP18 LGALS3BP SAMD9L UBE2L6 PARP12 STAT1 RNF213 OASL SP100 PARP9 XAF1

Column: 41467_2025_66159_MOESM1_ESM.pdf-10-HLA-B
Genes (15): OAS2 VCAM1 GBP2 GBP3 STAT2 BST2 EIF4E3 IFI6 IRF1 B2M IFI27 XAF1 STAT1 SAMHD1 IFNGR1
